Source: Rummagene, which extracts columns of genes from supplementary tables. Genes are given as human symbols even where the study used another organism, and not in the table's order.

Genes (10): OR2B11, NECAB3, PPM1E, CYB5R2, LCE5A, E2F1, TSHB, ECRG4, CDK5RAP1, NCR3LG1
Column: v1.xml-Table_15-Unnamed_5

Paper: PMC8604754
